Paper: PMC10639060
Source: Rummagene, which extracts columns of genes from supplementary tables. Genes are given as human symbols even where the study used another organism, and not in the table's order.

Column: gkac430_supplemental_file.docx-0-Yeast_Protein
Caption: (Figure 3D). We observed no correlation between protein size and the size of pIDRs (**Supplemental Figure S1a**)  Click here for additional data file
Genes (19): LSG1 HAS1 DNAJC21 NAF1 BMS1 NGDN GAR1 NOP53 AATF EBNA1BP2 NOP2 ESF1 RPH3AL MBD5 LTV1 NOP14 MPHOSPH10 RBM28 MAK16

Column: gkac430_supplemental_file.docx-0-Human_Homolog
Caption: (Figure 3D). We observed no correlation between protein size and the size of pIDRs (**Supplemental Figure S1a**)  Click here for additional data file
Genes (30): MTREX AATF RBM28 NOP2 DHX37 BMS1 DNAJC21 MPHOSPH10 GAR1 RBM19 EBNA1BP2 DDX51 NOP53 NAF1 DDX24 DDX54 DDX10 LSG1 NGDN LTV1 DDX18 MAK16 BOP1 NOC2L NOC3L CEBPZ ESF1 PINX1 NOL10 NOP14

Column: gkac430_supplemental_file.docx-1-Unnamed_0
Caption: (Figure 3D). We observed no correlation between protein size and the size of pIDRs (**Supplemental Figure S1a**)  Click here for additional data file
Genes (19): PUM3 UTP3 UTP23 SCARF2 XRN1 PNO1 NOP58 RPL24 SURF6 TSR3 GRWD1 RRP15 WDR46 NOL6 UTP18 RRP12 WDR43 RPS2 UTP25

Column: gkac430_supplemental_file.docx-1-Unnamed_3
Caption: (Figure 3D). We observed no correlation between protein size and the size of pIDRs (**Supplemental Figure S1a**)  Click here for additional data file
Genes (27): XRN1 RRP15 PUM3 NUCLEOLIN MDN1 SURF6 NOM1 WDR43 UTP23 UTP25 FTSJ3 TSR3 RRP12 RPL24 RPS2 UTP18 PNO1 UTP14C SDAD1 NOL8 NOL6 PELP1 NOP58 GRWD1 UTP3 WDR46 ZNF622
